Paper: PMC6447691
Source: Rummagene, which extracts columns of genes from supplementary tables. Genes are given as human symbols even where the study used another organism, and not in the table's order.

Column: Table_2.XLSX-Table_2_PGC_MatriTranscriptome-Gene_symbol_official_Entrez_Gene
Genes (628): ABI3BP, ADAM10, ADAM11, ADAM12, ADAM17, ADAM19, ADAM20, ADAM22, ADAM23, ADAM28, ADAM33, ADAM8, ADAM9, ADAMTS1, ADAMTS10, ADAMTS12, ADAMTS13, ADAMTS14, ADAMTS15, ADAMTS17, ADAMTS18, ADAMTS19, ADAMTS2, ADAMTS20, ADAMTS3, ADAMTS5, ADAMTS6, ADAMTS7, ADAMTS8, ADAMTS9, ADAMTSL1, ADAMTSL2, ADAMTSL3, ADAMTSL5, AGRN, AGT, AMBP, AMH, ANGPT1, ANGPT2, ANGPT4, ANGPTL1, ANGPTL2, ANGPTL3, ANGPTL4, ANGPTL5, ANGPTL7, ANXA1, ANXA10, ANXA11, ANXA13, ANXA2, ANXA4, ANXA5, ANXA6, ANXA7, ANXA8L1, AREG, ARTN, ASPN, ASTL, BDNF, BGLAP, BMP10, BMP15, BMP2, BMP3, BMP4, BMP5, BMP6, BMP7, BMP8B, BMPER, BTC, C1QA, C1QB, C1QC, C1QL1, C1QL2, C1QL3, C1QL4, C1QTNF1, C1QTNF2, C1QTNF3, C1QTNF4, C1QTNF5, C1QTNF6, C1QTNF7, C1QTNF8, CBLN1, CBLN4, CCBE1, CCL19, CCL20, CCN1, CCN2, CD109, CDCP2, CELA1, CELA2A, CELA3B, CHADL, CHRD, CHRDL1, CHRDL2, CILP, CLCF1, CLEC14A, CLEC3A, CLEC3B, CNTF, COCH, COL10A1, COL11A1, COL12A1, COL13A1, COL14A1, COL15A1, COL18A1, COL19A1, COL1A1, COL1A2, COL21A1, COL22A1, COL23A1, COL24A1, COL25A1, COL27A1, COL2A1, COL3A1, COL4A1, COL4A2, COL4A3, COL4A4, COL4A5, COL4A6, COL5A1, COL5A2, COL6A1, COL6A2, COL6A3, COL7A1, COL8A1, COL8A2, COL9A1, COL9A2, COL9A3, COLEC10, COLEC11, COLEC12, COLQ, COMP, CPAMD8, CPN2, CRELD1, CRELD2, CRHBP, CRIM1, CRISPLD1, CRISPLD2, CRLF1, CRLF3, CSF1, CSF3, CSPG4, CSPG5, CST3, CSTB, CTHRC1, CTSA, CTSB, CTSC, CTSD, CTSE, CTSH, CTSO, CTSS, CTSZ, CX3CL1, CXCL12, CXCL14, DAZL, DCN, DDX4, DHH, DMBT1, ECM1, ECM2, EDA, EDIL3, EFEMP1, EGF, EGFL6, EGFL7, EGFLAM, EGLN1, EGLN3, ELFN1, ELFN2, ELN, EMCN, EMILIN2, EMILIN3, EPGN, EREG, ESM1, F10, F13A1, F13B, F2, FASLG, FBLN1, FBLN2, FBLN5, FBLN7, FBN1, FBN2, FBN3, FGA, FGB, FGF1, FGF10, FGF11, FGF12, FGF13, FGF14, FGF16, FGF18, FGF19, FGF2, FGF20, FGF22, FGF23, FGF3, FGF4, FGF5, FGF7, FGF8, FGF9, FGFBP1, FGFBP2, FGFBP3, FGG, FGL1, FN1, FNDC1, FNDC7, FRAS1, FREM1, FREM2, FRZB, FST, FSTL1, FSTL3, GAS6, GDF1, GDF10, GDF11, GDF15, GDF2, GDF5, GDF6, GDF7, GDNF, GLDN, GPC1, GPC3, GPC4, GPC5, GPC6, GREM1, GRIFIN, HABP2, HAPLN1, HAPLN3, HBEGF, HCFC2, HGF, HGFAC, HHIP, HMCN1, HPSE, HPSE2, HPX, HRG, HSPG2, HTRA1, HTRA3, HYAL1, HYAL2, HYAL3, IFNG, IGF1, IGF2, IGFALS, IGFBP1, IGFBP2, IGFBP3, IGFBP4, IGFBP5, IGFBP7, IGSF10, IHH, IL10, IL11, IL12A, IL12B, IL15, IL16, IL17B, IL17C, IL17D, IL18, IL22, IL23A, IL26, IL34, IL6, IMPG1, IMPG2, INHA, INHBA, INHBB, INS, INSL5, ISM1, ISM2, ITIH2, ITIH3, ITIH5, KAZALD1, KERA, KITLG, KNG1, KY, LAMA1, LAMA2, LAMA3, LAMA4, LAMA5, LAMB1, LAMB2, LAMB3, LAMB4, LAMC1, LAMC2, LEFTY1, LGALS1, LGALS2, LGALS3, LGALS8, LGI1, LGI2, LIF, LMAN1, LOX, LOXL1, LOXL2, LOXL3, LOXL4, LRG1, LTBP1, LTBP2, LUM, MASP1, MASP2, MATN1, MATN2, MDK, MEGF10, MEGF11, MEGF6, MEGF9, MEP1A, MEP1B, MFAP1, MFAP2, MFAP3, MFAP4, MFAP5, MFGE8, MMP1, MMP10, MMP11, MMP13, MMP15, MMP16, MMP17, MMP2, MMP23B, MMP24, MMP28, MMP9, MMRN1, MMRN2, MST1, MSTN, MUC13, MUC15, MUC16, MUC2, MUC4, MUC5AC, MUC6, MXRA5, NCAN, NELL1, NELL2, NGF, NGLY1, NID1, NID2, NPNT, NRG1, NRG2, NRG3, NRG4, NRTN, NTF3, NTN1, NTN3, NTN4, NTNG1, NTNG2, NYX, OGFOD1, OGFOD2, OIT3, OPTC, OTOG, OTOL1, P4HA1, P4HA2, P4HA3, P4HTM, PAMR1, PAPPA, PAPPA2, PARM1, PCOLCE2, PCSK5, PCSK6, PDGFA, PDGFB, PDGFC, PDGFD, PGF, PIK3IP1, PLAT, PLAU, PLG, PLOD1, PLOD2, PLXDC1, PLXDC2, PLXNA1, PLXNA2, PLXNA4, PLXNB1, PLXNB2, PLXNC1, PLXND1, PODN, POSTN, PRELP, PRG4, PRL, PRSS12, PRSS2, PRSS3, PTN, PXDN, PXDNL, REG4, RELN, RSPO2, RSPO3, RSPO4, S100A1, S100A10, S100A11, S100A16, S100A4, S100B, S100Z, SCUBE1, SCUBE2, SCUBE3, SDC1, SDC2, SDC3, SDC4, SEMA3A, SEMA3B, SEMA3C, SEMA3D, SEMA3E, SEMA3F, SEMA3G, SEMA4A, SEMA4B, SEMA4C, SEMA4D, SEMA4G, SEMA5A, SEMA5B, SEMA6A, SEMA6B, SEMA6C, SEMA6D, SEMA7A, SERPINA10, SERPINB5, SERPINC1, SERPIND1, SERPINE2, SERPINE3, SERPINF1, SERPINF2, SERPING1, SERPINH1, SERPINI1, SFRP1, SFRP2, SFRP4, SFRP5, SFTPB, SFTPD, SHH, SLIT1, SLIT2, SLIT3, SMOC1, SMOC2, SNED1, SPAM1, SPARC, SPARCL1, SPOCK1, SPOCK2, SPOCK3, SPON1, SPON2, SPP1, SRGN, SRPX, ST14, SULF1, SULF2, SVEP1, TCHH, TECTA, TECTB, TGFA, TGFB1, TGFB2, TGFB3, TGFBI, TGM2, TGM4, THBS1, THBS2, THBS4, THPO, THSD4, TIMP2, TIMP3, TIMP4, TINAG, TLL1, TLL2, TNC, TNFSF10, TNFSF11, TNFSF13B, TNFSF15, TNFSF4, TNFSF8, TNN, TNR, TNXB, TPO, TSKU, VCAN, VEGFA, VEGFC, VEGFD, VIT, VTN, VWA1, VWA2, VWA3A, VWA3B, VWA5A, VWA5B1, VWA5B2, VWC2, VWC2L, VWCE, VWDE, VWF, WFIKKN1, WFIKKN2, WIF1, WNT1, WNT10A, WNT11, WNT16, WNT2, WNT2B, WNT3, WNT3A, WNT4, WNT5A, WNT5B, WNT6, WNT7A, WNT7B, WNT8A, WNT8B, WNT9A, WNT9B, ZFP91, ZP1, ZP2, ZP3, ZP4, ZPLD1

Column: Table_2.XLSX-Table_2_PGC_MatriTranscriptome-Quail_Gene_symbol_official_Entrez_Gene
Genes (605): ABI3BP, ADAM10, ADAM11, ADAM12, ADAM17, ADAM19, ADAM22, ADAM23, ADAM28, ADAM33, ADAM8, ADAM9, ADAMTS1, ADAMTS10, ADAMTS12, ADAMTS13, ADAMTS14, ADAMTS15, ADAMTS17, ADAMTS18, ADAMTS19, ADAMTS2, ADAMTS20, ADAMTS3, ADAMTS5, ADAMTS6, ADAMTS7, ADAMTS8, ADAMTS9, ADAMTSL1, ADAMTSL2, ADAMTSL3, ADAMTSL5, AGRN, AGT, AMBP, AMH, ANGPT1, ANGPT2, ANGPT4, ANGPTL1, ANGPTL2, ANGPTL3, ANGPTL4, ANGPTL5, ANGPTL7, ANXA1, ANXA10, ANXA11, ANXA13, ANXA2, ANXA4, ANXA5, ANXA6, ANXA7, ANXA8L1, AREG, ARTN, ASPN, ASTL, BDNF, BGLAP, BMP10, BMP15, BMP2, BMP3, BMP4, BMP5, BMP6, BMP7, BMPER, BTC, C1QA, C1QB, C1QC, C1QL1, C1QL2, C1QL3, C1QL4, C1QTNF1, C1QTNF2, C1QTNF3, C1QTNF4, C1QTNF5, C1QTNF6, C1QTNF7, C1QTNF8, CBLN1, CBLN4, CCBE1, CCL19, CCL20, CCN1, CCN2, CD109, CDCP2, CELA1, CELA3B, CHADL, CHRD, CHRDL1, CHRDL2, CILP, CLCF1, CLEC14A, CLEC3A, CLEC3B, CNTF, COCH, COL10A1, COL11A1, COL12A1, COL13A1, COL14A1, COL18A1, COL19A1, COL1A1, COL1A2, COL21A1, COL22A1, COL23A1, COL24A1, COL25A1, COL2A1, COL3A1, COL4A1, COL4A2, COL4A3, COL4A4, COL4A5, COL4A6, COL5A1, COL5A2, COL6A1, COL6A2, COL6A3, COL7A1, COL8A1, COL8A2, COL9A1, COL9A2, COL9A3, COLEC10, COLEC11, COLEC12, COLQ, COMP, CPAMD8, CPN2, CRELD1, CRELD2, CRHBP, CRIM1, CRISPLD1, CRISPLD2, CRLF1, CRLF3, CSF1, CSF3, CSPG4, CSPG5, CTHRC1, CTSC, CTSD, CTSE, CTSH, CTSO, CTSS, CTSZ, CX3CL1, CXCL12, CXCL14, DAZL, DCN, DDX4, DHH, DMBT1, ECM1, ECM2, EDA, EFEMP1, EGF, EGFL6, EGFL7, EGFLAM, EGLN1, EGLN3, ELFN1, ELFN2, ELN, EMCN, EMILIN2, EMILIN3, EPGN, EREG, ESM1, F10, F13A1, F2, FASLG, FBLN1, FBLN2, FBLN5, FBLN7, FBN1, FBN2, FBN3, FGA, FGB, FGF1, FGF10, FGF11, FGF12, FGF13, FGF14, FGF16, FGF18, FGF19, FGF2, FGF20, FGF22, FGF23, FGF3, FGF4, FGF5, FGF7, FGF8, FGF9, FGFBP1, FGFBP2, FGFBP3, FGG, FGL1, FN1, FNDC1, FNDC7, FRAS1, FREM1, FREM2, FRZB, FST, FSTL1, FSTL3, GAS6, GDF1, GDF10, GDF11, GDF15, GDF2, GDF5, GDF6, GDF7, GDNF, GLDN, GPC1, GPC3, GPC4, GPC5, GPC6, GREM1, GRIFIN, HABP2, HAPLN1, HAPLN3, HBEGF, HCFC2, HGF, HGFAC, HHIP, HMCN1, HPSE, HPSE2, HPX, HRG, HSPG2, HTRA1, HTRA3, HYAL1, HYAL2, HYAL3, IFNG, IGF1, IGF2, IGFALS, IGFBP1, IGFBP2, IGFBP3, IGFBP4, IGFBP5, IGFBP7, IGSF10, IHH, IL10, IL11, IL12A, IL12B, IL15, IL16, IL17B, IL17C, IL17D, IL18, IL22, IL23A, IL26, IL34, IL6, IMPG1, IMPG2, INHA, INHBA, INHBB, INS, INSL5, ISM1, ISM2, ITIH2, ITIH3, ITIH5, KAZALD1, KERA, KITLG, KNG1, KY, LAMA1, LAMA2, LAMA3, LAMA4, LAMA5, LAMB1, LAMB3, LAMB4, LAMC1, LAMC2, LEFTY1, LGALS1, LGALS2, LGALS3, LGALS8, LGI1, LGI2, LIF, LMAN1, LOX, LOXL1, LOXL2, LOXL3, LRG1, LTBP1, LTBP2, LUM, MASP1, MASP2, MATN1, MATN2, MDK, MEGF10, MEGF11, MEGF6, MEGF9, MEP1A, MEP1B, MFAP1, MFAP2, MFAP3, MFAP4, MFAP5, MFGE8, MMP11, MMP15, MMP16, MMP17, MMP2, MMP23B, MMP24, MMP28, MMP9, MMRN1, MMRN2, MST1, MSTN, MUC13, MUC15, MUC16, MUC2, MUC4, MUC5AC, MUC6, MXRA5, NCAN, NELL1, NELL2, NGF, NGLY1, NID1, NID2, NPNT, NRG1, NRG2, NRG3, NRG4, NRTN, NTF3, NTN1, NTN3, NTN4, NTNG1, NTNG2, NYX, OGFOD1, OGFOD2, OIT3, OPTC, OTOG, OTOL1, P4HA1, P4HA2, P4HA3, P4HTM, PAMR1, PAPPA, PAPPA2, PARM1, PCOLCE2, PCSK5, PCSK6, PDGFA, PDGFB, PDGFC, PDGFD, PGF, PIK3IP1, PLAT, PLAU, PLG, PLOD1, PLOD2, PLXDC1, PLXDC2, PLXNA1, PLXNA2, PLXNA4, PLXNB1, PLXNB2, PLXNC1, PLXND1, PODN, POSTN, PRELP, PRG4, PRL, PRSS12, PTN, PXDN, REG4, RELN, RSPO2, RSPO3, RSPO4, S100A1, S100A10, S100A11, S100A16, S100B, S100Z, S1PR1, S1PR2, S1PR3, SDC1, SDC2, SDC3, SDC4, SEMA3A, SEMA3B, SEMA3C, SEMA3D, SEMA3E, SEMA3F, SEMA3G, SEMA4A, SEMA4B, SEMA4C, SEMA4D, SEMA4G, SEMA5A, SEMA5B, SEMA6A, SEMA6B, SEMA6C, SEMA7A, SERPINA10, SERPINB5, SERPINC1, SERPIND1, SERPINE2, SERPINE3, SERPINF1, SERPINF2, SERPING1, SERPINH1, SERPINI1, SFRP1, SFRP2, SFRP4, SFRP5, SFTPB, SFTPD, SHH, SLIT1, SLIT2, SLIT3, SMOC1, SMOC2, SNED1, SPAM1, SPARC, SPARCL1, SPOCK1, SPOCK2, SPOCK3, SPON1, SPON2, SPP1, SRGN, SRPX, ST14, SULF1, SULF2, SVEP1, TCHH, TECTA, TECTB, TGFA, TGFB1, TGFB2, TGFB3, TGFBI, TGM2, TGM4, THBS1, THBS2, THBS4, THPO, THSD4, TIMP2, TIMP3, TIMP4, TINAG, TLL1, TLL2, TNC, TNFSF10, TNFSF11, TNFSF13B, TNFSF15, TNFSF4, TNFSF8, TNN, TNR, TNXB, TPO, TSKU, VCAN, VEGFA, VEGFC, VEGFD, VIT, VTN, VWA1, VWA2, VWA3A, VWA3B, VWA5A, VWA5B1, VWA5B2, VWC2, VWC2L, VWCE, VWDE, VWF, WFIKKN1, WFIKKN2, WIF1, WNT1, WNT10A, WNT11, WNT16, WNT2, WNT2B, WNT3, WNT3A, WNT4, WNT5A, WNT5B, WNT6, WNT7A, WNT7B, WNT8A, WNT8B, WNT9A, WNT9B, ZFP91, ZP1, ZP2, ZPLD1

Column: Table_1.XLSX-Table_1_Coturnix_matrisome-Gene_symbol_official_Entrez_Gene
Genes (702): A2M, ABI3BP, ACAN, ADAM10, ADAM11, ADAM12, ADAM17, ADAM19, ADAM20, ADAM22, ADAM23, ADAM28, ADAM33, ADAM8, ADAM9, ADAMTS1, ADAMTS10, ADAMTS12, ADAMTS13, ADAMTS14, ADAMTS15, ADAMTS17, ADAMTS18, ADAMTS19, ADAMTS2, ADAMTS20, ADAMTS3, ADAMTS5, ADAMTS6, ADAMTS7, ADAMTS8, ADAMTS9, ADAMTSL1, ADAMTSL2, ADAMTSL3, ADAMTSL5, ADIPOQ, AEBP1, AGRN, AGT, AMBP, AMH, ANGPT1, ANGPT2, ANGPT4, ANGPTL1, ANGPTL2, ANGPTL3, ANGPTL4, ANGPTL5, ANGPTL7, ANXA1, ANXA10, ANXA11, ANXA13, ANXA2, ANXA4, ANXA5, ANXA6, ANXA7, ANXA8L1, AREG, ARTN, ASPN, ASTL, BCAN, BDNF, BGLAP, BMP10, BMP15, BMP2, BMP3, BMP4, BMP5, BMP6, BMP7, BMP8A, BMP8B, BMPER, BTC, C17orf58, C1QA, C1QB, C1QC, C1QL1, C1QL2, C1QL3, C1QL4, C1QTNF1, C1QTNF2, C1QTNF3, C1QTNF4, C1QTNF5, C1QTNF6, C1QTNF7, C1QTNF8, CBLN1, CBLN2, CBLN4, CCBE1, CCL17, CCL19, CCL20, CCL4, CCL5, CCN1, CCN2, CCN4, CCN5, CCN6, CD109, CDCP2, CELA1, CELA2A, CELA3B, CFC1B, CHAD, CHADL, CHRD, CHRDL1, CHRDL2, CILP, CILP2, CLCF1, CLEC14A, CLEC18B, CLEC3A, CLEC3B, CLEC5A, CNTF, COCH, COL10A1, COL11A1, COL12A1, COL13A1, COL14A1, COL15A1, COL16A1, COL17A1, COL18A1, COL19A1, COL1A1, COL1A2, COL20A1, COL21A1, COL22A1, COL23A1, COL24A1, COL25A1, COL27A1, COL28A1, COL2A1, COL3A1, COL4A1, COL4A2, COL4A3, COL4A4, COL4A5, COL4A6, COL5A1, COL5A2, COL6A1, COL6A2, COL6A3, COL6A6, COL7A1, COL8A1, COL8A2, COL9A1, COL9A2, COL9A3, COLEC10, COLEC11, COLEC12, COLQ, COMP, CPAMD8, CPN2, CRELD1, CRELD2, CRHBP, CRIM1, CRISPLD1, CRISPLD2, CRLF1, CRLF3, CRNN, CSF1, CSF3, CSPG4, CSPG5, CST3, CST7, CSTA, CSTB, CTHRC1, CTSA, CTSB, CTSC, CTSD, CTSE, CTSH, CTSO, CTSS, CTSZ, CX3CL1, CXCL1, CXCL12, CXCL14, DCN, DHH, DMBT1, DMP1, DPT, ECM1, ECM2, EDA, EDIL3, EFEMP1, EGF, EGFL6, EGFL7, EGFLAM, EGLN1, EGLN3, ELFN1, ELFN2, ELN, EMCN, EMID1, EMILIN1, EMILIN2, EMILIN3, EPGN, EPYC, EREG, ESM1, F10, F13A1, F13B, F2, F7, F9, FAM20B, FAM20C, FASLG, FBLN1, FBLN2, FBLN5, FBLN7, FBN1, FBN2, FBN3, FGA, FGB, FGF1, FGF10, FGF11, FGF12, FGF13, FGF14, FGF16, FGF18, FGF19, FGF2, FGF20, FGF22, FGF23, FGF3, FGF4, FGF5, FGF7, FGF8, FGF9, FGFBP1, FGFBP2, FGFBP3, FGG, FGL1, FGL2, FLRT3, FMOD, FN1, FNDC1, FNDC7, FRAS1, FREM1, FREM2, FREM3, FRZB, FST, FSTL1, FSTL3, GAS6, GDF1, GDF10, GDF11, GDF15, GDF2, GDF5, GDF6, GDF7, GDNF, GH1, GLDN, GPC1, GPC3, GPC4, GPC5, GPC6, GREM1, GRIFIN, HABP2, HAPLN1, HAPLN2, HAPLN3, HAPLN4, HBEGF, HCFC2, HGF, HGFAC, HHIP, HMCN1, HPSE, HPSE2, HPX, HRG, HSPG2, HTRA1, HTRA3, HYAL1, HYAL2, HYAL3, IBSP, IFNG, IGF1, IGF2, IGFALS, IGFBP1, IGFBP2, IGFBP3, IGFBP4, IGFBP5, IGFBP7, IGSF10, IHH, IL10, IL11, IL12A, IL12B, IL15, IL16, IL17B, IL17C, IL17D, IL17F, IL18, IL20, IL22, IL23A, IL26, IL34, IL4, IL5, IL6, IL9, IMPG1, IMPG2, INHA, INHBA, INHBB, INHBE, INS, INSL5, ISM1, ISM2, ITIH2, ITIH3, ITIH5, KAZALD1, KERA, KITLG, KNG1, KY, LAMA1, LAMA2, LAMA3, LAMA4, LAMA5, LAMB1, LAMB2, LAMB3, LAMB4, LAMC1, LAMC2, LAMC3, LEFTY1, LGALS1, LGALS2, LGALS3, LGALS8, LGI1, LGI2, LIF, LMAN1, LOX, LOXL1, LOXL2, LOXL3, LOXL4, LRG1, LTBP1, LTBP2, LUM, MASP1, MASP2, MATN1, MATN2, MATN3, MATN4, MDK, MEGF10, MEGF11, MEGF6, MEGF9, MEP1A, MEP1B, MEPE, MFAP1, MFAP2, MFAP3, MFAP4, MFAP5, MFGE8, MGP, MMP1, MMP10, MMP11, MMP13, MMP15, MMP16, MMP17, MMP2, MMP23B, MMP24, MMP27, MMP28, MMP9, MMRN1, MMRN2, MST1, MSTN, MUC1, MUC13, MUC15, MUC16, MUC2, MUC4, MUC5AC, MUC6, MXRA5, NCAN, NELL1, NELL2, NGF, NGLY1, NID1, NID2, NODAL, NPNT, NRG1, NRG2, NRG3, NRG4, NRTN, NTF3, NTN1, NTN3, NTN4, NTNG1, NTNG2, NYX, OGFOD1, OGFOD2, OGN, OIT3, OMD, OPTC, OTOG, OTOL1, P4HA1, P4HA2, P4HA3, P4HTM, PAMR1, PAPLN, PAPPA, PAPPA2, PARM1, PCOLCE2, PCSK5, PCSK6, PDGFA, PDGFB, PDGFC, PDGFD, PGF, PI3, PIK3IP1, PLAT, PLAU, PLG, PLOD1, PLOD2, PLXDC1, PLXDC2, PLXNA1, PLXNA2, PLXNA4, PLXNB1, PLXNB2, PLXNC1, PLXND1, PODN, POSTN, PRELP, PRG4, PRL, PRSS12, PRSS2, PRSS3, PTN, PXDN, PXDNL, REG4, RELN, RSPO1, RSPO2, RSPO3, RSPO4, S100A1, S100A10, S100A11, S100A14, S100A16, S100A4, S100A9, S100B, S100Z, SCUBE1, SCUBE2, SCUBE3, SDC1, SDC2, SDC3, SDC4, SEMA3A, SEMA3B, SEMA3C, SEMA3D, SEMA3E, SEMA3F, SEMA3G, SEMA4A, SEMA4B, SEMA4C, SEMA4D, SEMA4G, SEMA5A, SEMA5B, SEMA6A, SEMA6B, SEMA6C, SEMA6D, SEMA7A, SERPINA10, SERPINB1, SERPINB10, SERPINB12, SERPINB2, SERPINB5, SERPINB6, SERPINC1, SERPIND1, SERPINE2, SERPINE3, SERPINF1, SERPINF2, SERPING1, SERPINH1, SERPINI1, SFRP1, SFRP2, SFRP4, SFRP5, SFTPB, SFTPD, SHH, SLIT1, SLIT2, SLIT3, SMOC1, SMOC2, SNED1, SPAM1, SPARC, SPARCL1, SPOCK1, SPOCK2, SPOCK3, SPON1, SPON2, SPP1, SRGN, SRPX, SRPX2, ST14, SULF1, SULF2, SVEP1, TCHH, TECTA, TECTB, TGFA, TGFB1, TGFB2, TGFB3, TGFBI, TGM2, TGM3, TGM4, TGM6, THBS1, THBS2, THBS4, THPO, THSD4, TIMP2, TIMP3, TIMP4, TINAG, TINAGL1, TLL1, TLL2, TNC, TNFAIP6, TNFSF10, TNFSF11, TNFSF13B, TNFSF15, TNFSF4, TNFSF8, TNN, TNR, TNXB, TPO, TSKU, VCAN, VEGFA, VEGFC, VEGFD, VIT, VTN, VWA1, VWA2, VWA3A, VWA3B, VWA5A, VWA5B1, VWA5B2, VWC2, VWC2L, VWCE, VWDE, VWF, WFIKKN1, WFIKKN2, WIF1, WNT1, WNT10A, WNT11, WNT16, WNT2, WNT2B, WNT3, WNT3A, WNT4, WNT5A, WNT5B, WNT6, WNT7A, WNT7B, WNT8A, WNT8B, WNT9A, WNT9B, ZFP91, ZP1, ZP2, ZP3, ZP4, ZPLD1

Column: Table_1.XLSX-Table_1_Coturnix_matrisome-Coturnix_Gene_symbol_official_Entrez_Gene
Genes (650): ABI3BP, ACAN, ADAM10, ADAM11, ADAM12, ADAM17, ADAM19, ADAM22, ADAM23, ADAM28, ADAM33, ADAM8, ADAM9, ADAMTS1, ADAMTS10, ADAMTS12, ADAMTS13, ADAMTS14, ADAMTS15, ADAMTS17, ADAMTS18, ADAMTS19, ADAMTS2, ADAMTS20, ADAMTS3, ADAMTS5, ADAMTS6, ADAMTS7, ADAMTS8, ADAMTS9, ADAMTSL1, ADAMTSL2, ADAMTSL3, ADAMTSL5, ADIPOQ, AEBP1, AGRN, AGT, AMBP, AMH, ANGPT1, ANGPT2, ANGPT4, ANGPTL1, ANGPTL2, ANGPTL3, ANGPTL4, ANGPTL5, ANGPTL7, ANXA1, ANXA10, ANXA11, ANXA13, ANXA2, ANXA4, ANXA5, ANXA6, ANXA7, ANXA8L1, AREG, ARTN, ASPN, ASTL, BCAN, BDNF, BGLAP, BMP10, BMP15, BMP2, BMP3, BMP4, BMP5, BMP6, BMP7, BMPER, BTC, C17orf58, C1QA, C1QB, C1QC, C1QL1, C1QL2, C1QL3, C1QL4, C1QTNF1, C1QTNF2, C1QTNF3, C1QTNF4, C1QTNF5, C1QTNF6, C1QTNF7, C1QTNF8, CBLN1, CBLN2, CBLN4, CCBE1, CCL19, CCL20, CCN1, CCN2, CCN4, CCN5, CCN6, CD109, CDCP2, CELA1, CELA3B, CHAD, CHADL, CHRD, CHRDL1, CHRDL2, CILP, CILP2, CLCF1, CLEC14A, CLEC3A, CLEC3B, CNTF, COCH, COL10A1, COL11A1, COL12A1, COL13A1, COL14A1, COL16A1, COL17A1, COL18A1, COL19A1, COL1A1, COL1A2, COL20A1, COL21A1, COL22A1, COL23A1, COL24A1, COL25A1, COL28A1, COL2A1, COL3A1, COL4A1, COL4A2, COL4A3, COL4A4, COL4A5, COL4A6, COL5A1, COL5A2, COL6A1, COL6A2, COL6A3, COL6A6, COL7A1, COL8A1, COL8A2, COL9A1, COL9A2, COL9A3, COLEC10, COLEC11, COLEC12, COLQ, COMP, CPAMD8, CPN2, CRELD1, CRELD2, CRHBP, CRIM1, CRISPLD1, CRISPLD2, CRLF1, CRLF3, CSF1, CSF3, CSPG4, CSPG5, CST7, CTHRC1, CTSA, CTSB, CTSC, CTSD, CTSE, CTSH, CTSO, CTSS, CTSZ, CX3CL1, CXCL12, CXCL14, DCN, DHH, DMBT1, DMP1, DPT, ECM1, ECM2, EDA, EFEMP1, EGF, EGFL6, EGFL7, EGFLAM, EGLN1, EGLN3, ELFN1, ELFN2, ELN, EMCN, EMID1, EMILIN1, EMILIN2, EMILIN3, EPGN, EPYC, EREG, ESM1, F10, F13A1, F2, F7, F9, FAM20B, FAM20C, FASLG, FBLN1, FBLN2, FBLN5, FBLN7, FBN1, FBN2, FBN3, FGA, FGB, FGF1, FGF10, FGF11, FGF12, FGF13, FGF14, FGF16, FGF18, FGF19, FGF2, FGF20, FGF22, FGF23, FGF3, FGF4, FGF5, FGF7, FGF8, FGF9, FGFBP1, FGFBP2, FGFBP3, FGG, FGL1, FGL2, FLRT3, FMOD, FN1, FNDC1, FNDC7, FRAS1, FREM1, FREM2, FRZB, FST, FSTL1, FSTL3, GAS6, GDF1, GDF10, GDF11, GDF15, GDF2, GDF5, GDF6, GDF7, GDNF, GH1, GLDN, GPC1, GPC3, GPC4, GPC5, GPC6, GREM1, GRIFIN, HABP2, HAPLN1, HAPLN2, HAPLN3, HAPLN4, HBEGF, HCFC2, HGF, HGFAC, HHIP, HMCN1, HPSE, HPSE2, HPX, HRG, HSPG2, HTRA1, HTRA3, HYAL1, HYAL2, HYAL3, IBSP, IFNG, IGF1, IGF2, IGFALS, IGFBP1, IGFBP2, IGFBP3, IGFBP4, IGFBP5, IGFBP7, IGSF10, IHH, IL10, IL11, IL12A, IL12B, IL15, IL16, IL17B, IL17C, IL17D, IL18, IL22, IL23A, IL26, IL34, IL6, IMPG1, IMPG2, INHA, INHBA, INHBB, INS, INSL5, ISM1, ISM2, ITIH2, ITIH3, ITIH5, KAZALD1, KERA, KITLG, KNG1, KY, LAMA1, LAMA2, LAMA3, LAMA4, LAMA5, LAMB1, LAMB3, LAMB4, LAMC1, LAMC2, LAMC3, LEFTY1, LGALS1, LGALS2, LGALS3, LGALS8, LGI1, LGI2, LIF, LMAN1, LOX, LOXL1, LOXL2, LOXL3, LRG1, LTBP1, LTBP2, LUM, MASP1, MASP2, MATN1, MATN2, MATN3, MATN4, MDK, MEGF10, MEGF11, MEGF6, MEGF9, MEP1A, MEP1B, MFAP1, MFAP2, MFAP3, MFAP4, MFAP5, MFGE8, MGP, MMP11, MMP15, MMP16, MMP17, MMP2, MMP23B, MMP24, MMP28, MMP9, MMRN1, MMRN2, MST1, MSTN, MUC13, MUC15, MUC16, MUC2, MUC4, MUC5AC, MUC6, MXRA5, NCAN, NELL1, NELL2, NGF, NGLY1, NID1, NID2, NPNT, NRG1, NRG2, NRG3, NRG4, NRTN, NTF3, NTN1, NTN3, NTN4, NTNG1, NTNG2, NYX, OGFOD1, OGFOD2, OGN, OIT3, OMD, OPTC, OTOG, OTOL1, P4HA1, P4HA2, P4HA3, P4HTM, PAMR1, PAPLN, PAPPA, PAPPA2, PARM1, PCOLCE2, PCSK5, PCSK6, PDGFA, PDGFB, PDGFC, PDGFD, PGF, PIK3IP1, PLAT, PLAU, PLG, PLOD1, PLOD2, PLXDC1, PLXDC2, PLXNA1, PLXNA2, PLXNA4, PLXNB1, PLXNB2, PLXNC1, PLXND1, PODN, POSTN, PRELP, PRG4, PRL, PRSS12, PTN, PXDN, REG4, RELN, RSPO1, RSPO2, RSPO3, RSPO4, S100A1, S100A10, S100A11, S100A16, S100B, S100Z, SCUBE1, SCUBE2, SCUBE3, SDC1, SDC2, SDC3, SDC4, SEMA3A, SEMA3B, SEMA3C, SEMA3D, SEMA3E, SEMA3F, SEMA3G, SEMA4A, SEMA4B, SEMA4C, SEMA4D, SEMA4G, SEMA5A, SEMA5B, SEMA6A, SEMA6B, SEMA6C, SEMA7A, SERPINA10, SERPINB5, SERPINC1, SERPIND1, SERPINE2, SERPINE3, SERPINF1, SERPINF2, SERPING1, SERPINH1, SERPINI1, SFRP1, SFRP2, SFRP4, SFRP5, SFTPB, SFTPD, SHH, SLC25A48, SLIT1, SLIT2, SLIT3, SMOC1, SMOC2, SNED1, SPAM1, SPARC, SPARCL1, SPOCK1, SPOCK2, SPOCK3, SPON1, SPON2, SPP1, SRGN, SRPX, SRPX2, ST14, SULF1, SULF2, SVEP1, TCHH, TECTA, TECTB, TGFA, TGFB1, TGFB2, TGFB3, TGFBI, TGM2, TGM4, THBS1, THBS2, THBS4, THPO, THSD4, TIMP2, TIMP3, TIMP4, TINAG, TINAGL1, TLL1, TLL2, TNC, TNFAIP6, TNFSF10, TNFSF11, TNFSF13B, TNFSF15, TNFSF4, TNFSF8, TNN, TNR, TNXB, TPO, TSKU, VCAN, VEGFA, VEGFC, VEGFD, VIT, VTN, VWA1, VWA2, VWA3A, VWA3B, VWA5A, VWA5B1, VWA5B2, VWC2, VWC2L, VWCE, VWDE, VWF, WFIKKN1, WFIKKN2, WIF1, WNT1, WNT10A, WNT11, WNT16, WNT2, WNT2B, WNT3, WNT3A, WNT4, WNT5A, WNT5B, WNT6, WNT7A, WNT7B, WNT8A, WNT8B, WNT9A, WNT9B, ZFP91, ZP1, ZP2, ZPLD1
